Source: Rummagene, which extracts columns of genes from supplementary tables. Genes are given as human symbols even where the study used another organism, and not in the table's order.

Genes (954): MED13, ARIH1, PARP1, RNF141, MRPS10, RFC1, METAP1, RPS6KB1, CPSF7, PGK1, RANBP6, WDR33, POM121, WDTC1, MRPS21, WDR43, FBXL3, YWHAB, H2AZ2, RAB14, CELF1, CD46, PCBP1, RAB9A, MAPK1IP1L, TENT2, CSNK1D, HNRNPD, CUL4A, CCT6A, UBE2D2, PDZD11, ZNF623, ATP6V1C1, MLLT1, UBQLN1, SNX13, ZFR, KBTBD2, LSM14B, YARS1, ZNF189, TPRG1L, UBE2Q1, TRAPPC10, PAFAH1B1, ASF1A, EIF5, PFN1, GOLM2, BZW1, LIN54, EXTL3, MAT2B, VPS37A, MAP4K4, PTPN11, RAD23B, AIMP1, PCGF5, CDC23, CALCOCO2, IARS1, IVNS1ABP, NUFIP2, PAIP1, GSPT1, DNAJA2, EIF2S1, GATAD2B, KLF3, SYNCRIP, TAF4, FBXO11, VPS36, REEP5, AKIRIN2, SPEN, BRIX1, OPA1, PNRC2, GDE1, EPM2AIP1, PPIL4, LARP4, XPO1, NIPBL, PLEKHM1, PDP2, GOLT1B, GOLPH3, EDC3, TUBA1B, SF3B1, SETD7, UBL3, IL6ST, COPS2, YTHDC1, WIPI2, CLPTM1, MTRR, SMARCE1, ZC3H11A, RBM12, DCUN1D4, SURF4, SHOC2, ZSCAN29, GLO1, FNDC3A, IPO7, SRM, SOD1, ACVR1, CC2D1B, TBC1D14, EDEM3, TXNRD1, SMG7, DENND4A, NDUFC1, COX6B1, AP1B1, LRRC57, CLOCK, PHF12, PIK3R1, C6orf120, MRFAP1, TFG, ZBTB5, TRIM44, TSLIG3A, SENP5, VAPA, SMAP1, TSNAX, IP6K1, PIP4P1, NFYC, RAB6A, PTGR3, ERG28, UBE2V1, TAPT1, DUSP16, CLTC, FBXO28, PMPCB, SNX2, DCAF7, CPSF6, HNRNPA2B1, SAV1, ABCE1, USP16, RAB5A, SF3B3, TCERG1, UBP1, ZBTB10, STRN3, PYGO2, MEF2A, GPBP1, HNRNPR, SMC1A, RHOA, EXOC7, THAP5, UBE2K, LAMP1, RBAK, GLTP, TCF20, RAB11A, LAPTM4A, HBP1, ICMT, VMA21, BAHD1, ELL2, LIPT1, HUWE1, UBE2E1, DENND1A, SON, PRPS1, AP3M1, MKLN1, SDCBP, PUM1, CPNE1, POLR2A, PPP6C, MRPL20, RAB18, MIDN, PPP2CA, ZNF507, YTHDF1, BRD4, SUPT6H, ANP32A, C6orf62, DHX36, RNF11, DIDO1, ANP32E, MTDH, CTNND1, CDK4, ZNF518A, KHSRP, SERBP1, RRM1, PABPN1, DCTN2, GHITM, NUDT21, DNAJB9, HNRNPL, TNRC6A, SDHB, MYPOP, DCAF12, BNIP2, ARFIP1, INSIG2, YTHDF3, SREBF2, DCAF10, PPP1R15B, SMARCA2, ADO, APH1A, TMEM250, PDS5A, PI4KB, SLC25A3, PPP2R5E, LUC7L2, CCNL1, UBE2J1, SLC35F5, TXLNG, ZNF281, RBM23, UBE4A, PAIP2, ZCCHC3, HAPSTR1, RTL8A, ANKHD1, FBXW7, EPRS1, HNRNPC, ORMDL3, RPRD1B, PURB, MBD2, ERH, NFYB, BRPF3, MBD4, SGMS1, TMEM64, MAP3K7, CALM1, TXLNA, EMD, MRPL42, MFF, NDFIP1, AP2M1, ARL8B, USP10, TMEM59, AP3S1, PXMP4, KIAA1191, REST, ANKRD17, RAP1A, PHAX, HP1BP3, ITCH, TATDN2, PSMG2, PHC2, PRDX3, LAMP2, API5, UBE2D3, DHX15, REEP3, SEC63, POMP, CASC3, ZFAND6, ZNF770, ACTR10, ATG16L1, EIF4A1, WAC, TMCC1, METTL14, HCCS, CCT3, HIVEP1, ARF1, USP8, MFAP3, SIGMAR1, RBM27, NSD1, PGAM5, VTI1A, MTMR3, FEM1C, SEC11A, CTNNB1, UBE3C, YWHAE, DEK, TLK1, IPO8, SYAP1, ZMAT3, USP33, EAF1, AGPAT3, FAF2, SH3GLB1, SERINC3, NKIRAS2, MRPL10, NAA50, TFDP1, GOSR1, ZNF410, ATG7, OSBPL9, HNRNPUL1, ZFAND3, ALG11, VPS26A, SYPL1, PANK3, SGPL1, KDM5C, TMED10, SSR1, SELENOT, CCT4, NUCLEOLIN, ASNSD1, WTAP, AFF4, ZDHHC2, GPHN, USP9X, ADIPOR2, POLR3C, SF3A3, TOMM20, XPO7, TMEM168, SNX3, PURA, TMX1, FUBP1, SLC39A1, GSK3B, BMI1, ELAVL1, CBX3, GTPBP10, ZHX1, KLHL20, CDC40, PSEN1, ATRN, NFE2L2, PRPF40A, SET, ZFP91, ZKSCAN1, FBXO45, SRP72, ZXDB, CLCN3, CREBZF, FAM168B, ARK2N, FHIP2A, ST3GAL2, CDC27, CCDC50, USP14, PPP1CC, ATXN7L3B, MAPRE2, THUMPD3, MED21, KIAA0232, ATF7, DR1, LIN7C, YPEL2, ZNF207, SKIL, HSPA8, MYNN, SSR3, ALG9, AHSA1, ARPC2, NIPA2, C2orf69, NOP56, GLCE, YTHDF2, NEK9, SLC38A2, DNAJC3, TENT4A, RAB5C, ZMYM2, CCM2, C18orf32, ATP5MJ, PGRMC2, ZRANB1, SEC62, LIG4, BCL2L13, MAPKAPK2, RNF34, WDR20, CNOT7, DPH3, AP3B1, CALR, UBQLN2, HS2ST1, ACBD5, TMF1, DDX3X, GPBP1L1, ELK4, C11orf58, REPIN1, PRKAR1A, M6PR, SOCS6, PIP5K1A, AP3D1, SIAH1, SMAD4, AGGF1, ADNP, PEX13, ADIPOR1, CSNK1G3, FBXW11, HBS1L, IBTK, FYRD1, PUM2, ANKFY1, SLC15A4, UBE2A, HARS1, ANAPC11, C9orf78, SNX18, WDR26, ZNF664, GNPDA1, PAK2, UBE2R2, MTCH1, IFRD1, CASP3, SNX9, SMNDC1, VAMP3, PPM1B, ATXN1L, LDHA, UBE2N, ATXN7L3, WDR44, HYOU1, PTP4A2, SYS1, FAM8A1, SCRIB, TNPO3, POLR2H, UBE2Z, UBR7, ATP5F1C, TMEM41A, RNF4, CLCC1, NBN, CCNG1, SUPT7L, STT3A, SEC24A, PTPA, CDV3, XIAP, PHACTR4, NACC1, MAPK1, NUP153, PLAA, TOP2B, NDST1, PPARD, DDX18, CDK13, PAICS, TEX2, USP7, LMAN1, TMEM9B, SEL1L, SEPHS1, ANP32B, ASXL1, PHKB, TAB2, FOXP4, SPAG9, TBK1, LEPROT, MARS2, CNOT2, RAF1, PBX2, TSN, SLC25A32, SLC61A1, ZBED4, RAB1A, UBE2W, ATP5MC3, ZMYND11, VEZT, MAZ, SEC23A, GTF3C1, TUSC2, NDEL1, CGGBP1, ZBTB44, HMGXB3, RTN4, YME1L1, ELOC, ARHGDIA, MTCH2, CTDSP2, HERPUD2, H2AX, ZFAND5, PTEN, YY1, AK3, HNRNPK, RAB2B, ARHGAP5, LCOR, PPP1R8, GALNT1, SAR1A, IPO9, UBE2H, CTCF, RNF6, PSKH1, SPCS3, CCDC47, SLTM, N4BP1, NACC2, KTI12, SNRPD1, VTA1, GRSF1, RNF111, SNX17, SLC25A46, ANKRD28, SSRP1, ARF6, RAB22A, TM9SF3, BPTF, EIF4G2, SUPT4H1, ZNF134, ANXA7, BPNT2, NECAP1, ZNF24, DCTN4, CTNNA1, SMAD2, ZBTB39, SEC24C, C5orf24, MEAF6, MORF4L2, ARCN1, TUT1, MAN1A2, PLPBP, VPS26C, HMG20A, SPATA2, CRK, DEGS1, CDC5L, PAPOLA, RBBP4, GORASP2, AFTPH, MIA3, PDZD8, ACBD3, ACVR1B, WBP2, TMED5, TIMCC, FBXO3, RRN3, UBE3A, NUCKS1, UBFD1, ATG5, KPNA1, SUN2, SMAD5, DLD, USP47, FBXO22, DHX33, RAB21, RAB10, WDR74, RB1CC1, TMEM167B, PITPNB, SOCS4, TMBIM6, TMED9, SSU72, ELF2, CALU, ZZZ3, G3BP1, MRPL17, TNKS2, PNKD, ITPRIPL2, EI24, PRRC1, GAPVD1, HECTD3, ZNF326, CKAP4, PDCD6IP, CBX5, HNRNPU, RAB1B, SIAH2, PPARA, SETD2, RPS6KA3, EIF2A, CISD2, RNF31, TSPYL1, SETD5, ATMIN, NCOA1, MED14, NUP42, TPCN1, MTA2, ZFAND1, CNOT4, ARIH2, SLC25A39, BAZ1B, TMEM33, CIC, PLEKHA1, ZNF805, AMD1, HDLBP, MIGA2, BCAT2, USP38, SMU1, PSMA4, AZI2, JAK1, H2AZ1, RPL11, ABRAXAS2, EIF2AK1, MBNL2, NFATC2IP, MECP2, ULK1, NONO, HIGD2A, ENTPD4, CNOT1, PRKAA1, KCMF1, GRAMD4, EIF4G1, UBAP2L, CUX1, FAM120A, WDR1, CRKL, RBM12B, ASB7, UBAP1, SEC16A, GOLGA5, SLC25A5, ACSL3, GATC, UBA2, RAPGEF2, TAF15, CDK16, CDC42, SNX4, SKP1, ZC3H13, MBTPS2, PPM1A, ITM2B, PDE12, ATF7IP, TMEM106B, SMARCA4, NAA15, NRIP1, CRY2, COQ10B, GNB1, CAB39, TMPO, NR3C2, SDHC, SBDS, RDX, ABHD13, PCMT1, TOR1AIP2, LSM3, FBXW2, BAG4, COPS7B, TBC1D20, SEC23IP, SNRPB, PRDM4, SPTY2D1, GNS, AP1G1, ANKRD46, CCAR1, ZNF644, LYSMD3, FYTTD1, ATP2C1, MTPAP, EHMT1, ZHX3, CMPK1, YAF2, TARS1, RAB5B, IREB2, RMND5A, TOLLIP, PNN, HELZ, CUL5, UNG, RBMX, HDGF, PDLIM5, PPP2CB, CAMTA1, PSMB1, RCN2, ATG2B, XRCC6, ZNF146, ASCC3, BCLAF1, MAPK6, NME1-NME2, DCUN1D3, DGCR2, COX7A2L, ZNF654, OSTM1, POM121C, FOXK2, GLYR1, CANX, DBT, BAP1, CCNY, TAOK2, DCTN5, RANBP2, B4GALT5, ERAP1, NRBP1, HTT, DAG1, AGFG1, MIB1, EFR3A, HMGXB4, GCLC, TNPO1, KDM2A, GBF1, TRIAP1, ETV6, PTPN1, TCF12, DYNLL2, TRIM26, NCBP2, ZBTB33, CORO1C, AKIRIN1, FAM177A1, CAPNS1, NUTF2, PTGES3, UBE2E2, YIPF6, FBRSL1, WIZ, FECH, KLHL8, SERTAD2, EXOC8, C5orf15, DDX17, AZIN1, UCK2, RALBP1, TMED7, TRA2B, HNRNPF, UBE2G2, CAPRIN1, EIF3J, HNRNPH2, ARL8A, PICALM, SAMD8, OSBP, PPP2R5C, IRF2BP2, TIA1, LARP1, SLC25A44, KPNB1, TMEM185B, ZBTB11, SUZ12, STAT3, MCFD2, AASDHPPT, GATAD2A, ZNF687, ATP6V0E1, PABIR1, CD164, ATP5F1B, GDI2, MON2, CTTN, ARFGEF2, RBM8A, PPP2R2A, LSM14A, PSME3, TRIP12, FAM199X, DYNLT1, PITPNA, ITGB1, GOLGA7, LNX2, RAB2A, AGPS, ZC3H7B, RAB7A, DERL2, ZRANB2, STAU1, VAPB, RAB5IF, PCBP2, SAP30L, OGT, DNM1L, POLR2F, ARMC8, HNRNPUL2, CDC50A, STAM2, IDE, EIF1, CILK1, CDS2, C8orf76, ETF1, SERINC1, TOB1, RNF167, TGOLN2, MIER1, DCAF8, CPD, CHD4, GOLGA1, MID1IP1, MTFR1, ZDHHC3, ELOA, ATL2
Column: Table_1.XLSX-STable5-Gene
Caption: TCGA BRCA data, we used 713 expressed ones (average FPM >1) in our analyses (**Supplementary Table 7**)  Click here for additional data file

Genes (963): ACSL3, TXNRD1, SEC23IP, ZZZ3, FBXO7, PPP2R2A, CPD, ATL2, ELOC, RAB9A, SSR3, ALG9, MEAF6, RBM8A, RAB18, GNS, KIAA1191, ZNF687, ANAPC11, SEC63, SETD2, CNOT7, REPIN1, SLC25A32, SF1, EIF2A, NRBP1, BRPF3, AGPAT3, SMNDC1, UBE3A, ZXDB, XRCC6, RNF10, ZMYM2, ZRANB1, GOLGA1, TMED4, POLR2H, LYSMD3, DPH3, CTNND1, USP10, UBE4A, IREB2, EIF1, IRF2BP2, POM121C, SEC16A, SAV1, CGGBP1, UBE2V1, POMP, BNIP2, FBXL3, HNRNPL, ATP5F1B, HNRNPF, MTMR3, OSTM1, AP3D1, EDC3, METTL14, IFRD1, SLC61A1, ADIPOR2, SMARCA2, ZNF654, MAP3K7, THUMPD3, RNF167, AASDHPPT, LIPT1, SLC25A46, WBP2, ZNF326, BRD4, CSNK1G3, ACBD5, RAB11A, HIVEP1, TSLIG3A, HSPA8, ZNF146, FAM120A, RAB5IF, DDX17, STRN3, PPP1CC, DCTN5, C8orf76, AGFG1, TMED10, CDV3, PHF12, VEZT, ANKHD1, MIDN, PPP6C, RAB2B, DNAJA2, USP33, MRPL17, MED13, ANKH, TMEM106B, ZSCAN29, CNOT1, CKAP4, ELOA, CCT6A, RPA2, METAP2, TIA1, ZBTB10, SERINC3, ETV6, ITGB1, NUP153, CDK16, FBXO22, RPL11, FAM8A1, TNFAIP1, TUBB, PNRC2, NDST1, HCCS, IARS1, PPP1R15B, GATAD2A, SUZ12, ZRANB2, ANKFY1, SF3B3, UBE2D3, RCN2, EPM2AIP1, METAP1, POM121, RELA, RAB2A, SF3B1, UBAP1, ZFAND5, SKP1, ULK1, NUFIP2, TENT4A, ITM2B, HNRNPC, SIGMAR1, TAOK2, EHMT1, ZMAT3, LIN7C, COQ10B, C6orf62, PSMG2, TRIM44, TFDP1, H2AZ2, MAPK6, MTPAP, PI4KB, API5, SNX4, ATXN1L, HUWE1, SNRPB, DCUN1D4, SREBF2, KTI12, ELAVL1, ARF1, MAN1A2, ETF1, RAB1B, RAD23B, NSD1, TENT2, ZBTB39, NUTF2, ZNF770, ZBTB5, PTPN11, SNX13, GCC1, RAB21, DDX18, TMBIM6, NAA15, PPM1B, KHSRP, ACTR10, KLF9, CILK1, MRPS10, PMPCB, HNRNPD, VPS36, PANK3, ZBTB11, DIDO1, SGMS1, TBC1D14, RAB5A, PHKB, CALCOCO2, STT3A, USP9X, SDHC, SBDS, CLCN3, TXLNG, HMG20A, SLC25A44, UBE2N, SLTM, OSBP, SOCS6, DERL2, MCFD2, TOP2B, DYNLT1, ERG28, OGT, PAFAH1B1, YTHDF1, HBS1L, PTPA, CPSF6, ATMIN, LRRC57, TLK1, BZW1, HNRNPU, ITPRIPL2, ZFP91, CUX1, GTPBP10, ZBTB7A, BAP1, USP47, CDC37L1, MIGA2, ARL8A, LDHA, C1orf52, TMED5, IPO7, PURA, UBQLN1, ANKRD46, LAMP1, TSPYL1, XIAP, PHACTR4, SLC35F5, EI24, UBE2R2, SEL1L, PAICS, BCLAF1, UBE2D2, ADNP, SSR1, EXOC7, ISCU, SF3A3, UBE2J1, NAMPT, YME1L1, ATP2C1, CRKL, USP16, DYNLL2, RAB1A, PSME3, MAT2B, UBAP2L, TRIP12, LCOR, FAM168B, NEK9, CDC23, CTNNB1, COX6B1, MED4, IER3IP1, RTN4, UBE2Q1, SRP72, NUCKS1, PAPOLA, RHOB, REST, VAPA, AK3, BMI1, HTT, MAPRE2, CLCC1, ATXN7L3, C2orf69, FBXW7, NUDT21, YRDC, PCBP2, GPBP1L1, TMF1, VTA1, USP14, KCMF1, FBXO11, PPP2R5E, YWHAB, SUN2, GDI2, CDK13, NDEL1, FBXW2, MIB1, MTCH2, TMEM33, SMAD2, PRPS1, IDE, UBE2H, ZNF623, RNF6, OPA1, SSRP1, SEC61A1, RPRD1B, INSIG2, ZBED4, TAB2, BCL2L13, PPARA, AZIN1, PUM1, RB1CC1, NUP42, CALU, ACBD3, ICMT, ZHX3, PHAX, ATF7IP, DCAF7, REEP3, HARS1, DUSP16, PEX13, RAB14, NMT1, TATDN2, MID1IP1, ASF1A, SENP5, DHX36, ZFAND3, TMED7, SON, ZDHHC3, MLEC, YPEL2, MAPK1IP1L, CELF1, AMD1, SEC62, RNF31, MIA3, NDUFC1, SCRIB, GOLM2, GHITM, C6orf120, UBE2W, LRRC59, SMC1A, DAG1, UBE3C, GORASP2, DCAF12, ZNF207, ZNF281, PDE12, FBXW11, ATXN7L3B, ERH, UBP1, RANBP6, GLTP, TUBA1B, SH3GLB1, PSKH1, EIF2S1, NFYB, IBTK, AZI2, MBNL2, TMEM41A, TXLNA, COPS2, FAF2, VPS26A, SAP30L, CLTC, PLPBP, AGGF1, ZBTB33, PBX2, MAPK1, NFE2L2, SYPL1, PPM1A, TCERG1, KLF3, EIF4G1, SNX18, CLPTM1, ZNF664, POLR2A, SDHB, DCTN4, C5orf15, GLCE, N4BP1, ATP6V1C1, NKAPD1, SHOC2, PCGF5, CTCF, C18orf32, CAPRIN1, TMEM250, PITPNB, MON2, SIAH2, PTP4A2, NDFIP1, MED21, CD46, PPP1R10, YAF2, ZHX1, RNF4, YARS1, CCDC47, RFC1, CALR, UBE2B, ATP5MJ, ZFAND1, CASC3, WAC, EIF5, RMND5A, HYOU1, RBAK, ANP32A, ST3GAL2, FHIP2A, FUBP1, SPATA2, GDE1, HMGXB3, GATAD2B, PICALM, HNRNPA2B1, HELZ, RAPGEF2, SLC39A1, RBM27, CDC40, SKIL, PAIP1, TMED9, SMG7, NACC1, TAPT1, PNN, XPO7, TSN, GTF3C1, COPS7B, TNKS2, CMPK1, STAM2, ARHGAP5, AFTPH, LARP1, YY1, AIMP1, PFN1, PRKAR1A, CBX5, CCT3, CDK4, KBTBD2, ADIPOR1, CAB39, HNRNPH2, BRIX1, G3BP1, CDC27, KDM2A, DLD, ARFIP1, SPAG9, LIN54, CCM2, AHSA1, SNX2, NOP56, APH1A, PGK1, TNPO1, EFR3A, LUC7L2, NIPA2, ANP32E, RANBP2, RAB5C, C5orf24, DNAJC3, MECP2, GSPT1, CPSF7, MLLT1, SNX9, PLEKHA1, HS2ST1, PPARD, GRSF1, RAB7A, USP7, SEC11A, MFF, SEC24A, PABPN1, MORF4L2, ELL2, MARS2, TBK1, WIZ, TOMM20, NAA50, REEP5, DCUN1D3, CAPNS1, HDLBP, SERTAD2, TMEM167B, YIPF6, DCAF10, TOLLIP, VPS53, GLO1, CCDC50, ZMYND11, PYGO2, KPNA1, NFATC2IP, LONP2, MAZ, TMEM168, RBBP4, ERAP1, AP3S1, PPP2CB, ATG2B, GPBP1, KDM5C, TNPO3, VPS26C, ATG5, FAM177A1, FBXO3, KPNB1, CD164, NRIP1, USP8, UBE2K, GOLT1B, LSM14B, SETD5, RAB22A, ARL8B, OSBPL9, FOXK2, CCT4, CSNK1D, LMAN1, NIPBL, SUPT4H1, SLC25A3, CDC50A, PRKAA1, TPRG1L, RNF111, CLOCK, CDC5L, LUC7L3, YTHDC1, PPP2CA, WDR74, NFYC, PAK2, SURF4, ANKRD17, ZC3H7B, HECTD3, ATG16L1, SEPHS1, TM9SF3, SSU72, SMAP1, PUM2, JAK1, DNAJC8, PTGES3, RAB6A, SMU1, PIP5K1A, ASNSD1, TAF15, NONO, MTDH, THAP5, ORMDL3, BAHD1, VMA21, VTI1A, GCLC, SAMD8, LAMP2, SGPL1, KIAA0232, MTCH1, ATRN, AKIRIN1, UBE2E1, EIF3J, HSPA5, WIPI2, TCF12, BAZ1B, ABCE1, CUL4A, UBE2Z, HAPSTR1, PPP2R5C, CCAR1, EDEM3, AP1G1, MBTPS2, RNF141, DNAJB9, PDP2, DHX15, MRPL20, SNRPD1, ATP6V0E1, PDZD8, PDCD6IP, GATC, HNRNPUL2, HNRNPK, RAB5B, H2AX, AFF4, MRFAP1, IL6ST, UCK2, PGRMC2, WDTC1, IPO8, CHD4, CORO1C, PLEKHM1, ZC3H13, H2AZ1, TOMM5, CNOT2, EXOC8, NACC2, ARMC8, MAP4K4, SPCS3, SLC38A2, LIG4, TRAPPC10, STARD7, ZNF805, PSMB1, ARF6, SUPT6H, SETD7, WDR43, EIF4A1, RPS6KA3, PHC2, PABIR1, UBE2A, ZNF134, CREBZF, MTA2, CDC42, C11orf58, VPS37A, LNX2, ATP5F1C, CBX3, HP1BP3, ACVR1B, MAVS, GBF1, IPO9, UBR7, PURB, ASB7, MEF2A, ZNF644, TUT1, PITPNA, TEX2, KLHL20, NECAP1, MTRR, C9orf78, EPRS1, UBE2G2, PPP1R11, NME1-NME2, GNB1, SET, PCMT1, MIER1, TMCC1, CAMTA1, ABHD13, PGAM5, FYRD1, EMD, VAMP3, SOCS4, TCF20, PDLIM5, COX7A2L, GPHN, ENTPD4, TMEM64, ZNF518A, UBL3, TAF4, ARIH1, SLC25A5, MKLN1, PIK3R1, ANXA7, PCBP1, DEK, FBXO28, FEM1C, TOB1, EIF3L, SYNCRIP, AGPS, GSK3B, GALNT1, RBM23, MRPL42, NCOA1, GOLPH3, LARP4, SDCBP, DHX33, AP3M1, CCNL1, RALBP1, GLYR1, FECH, ZFR, PPP1R8, SMARCA4, ZKSCAN1, AP2M1, DDX3X, C11orf24, UBE2E2, RNF11, SUPT7L, SRM, ZFAND6, DNM1L, KLHL8, NCBP2, MRPS21, SNX3, SEC23A, ASXL1, ATF7, ZDHHC2, NUCLEOLIN, TMEM185B, STAU1, HNRNPR, PSEN1, CTDSP2, TBC1D20, USP38, ANKRD28, XPO1, RAF1, TRIAP1, PLAA, CALM1, TRA2B, FAM199X, DENND1A, MAPKAPK2, TNRC6A, ARPC2, ARIH2, NBN, AKIRIN2, PDS5A, CIC, CTTN, NR3C2, POLR2F, ATP5MC3, RTL8A, DENND4A, SERBP1, ARHGDIA, TMX1, RAB10, SERINC1, TMEM9B, WDR44, FNDC3A, ZNF507, TUSC2, COXFA4, RBM12, IP6K1, ASCC3, YWHAE, CUL5, BPNT2, ABRAXAS2, ZNF189, ADO, DCAF8, DCTN2, MBD4, EIF4G2, HDGF, UBQLN2, DBT, MFAP3, TOR1AIP2, GOSR1, TMPO, SAR1A, PTEN, PAIP2, TMEM59, TRIM26, ELF2, ZNF410, M6PR, GAPVD1, ITCH, CNBP, DR1, TFG, EIF2AK1, CISD2, YTHDF2, SMAD4, YTHDF3, SPPL3, FYTTD1, PRDX3, CCNY, CRK, LSM3, TGOLN2, SELENOT, RBMX, WDR20, HMGXB4, RBM12B, STAT3, RPS6KB1, FBXO45, CRY2, WTAP, BPTF, TSNAX, ZNF24, SPEN, DGCR2, EXTL3, RAP1A, PRPF40A, GOLGA7, GRAMD4, UBA2, SOD1, PRRC1, HNRNPUL1, HBP1, ZC3H11A, BAG4, SPTY2D1, GTF2B, RHOA, FBRSL1, LSM14A, ARCN1, ARFGEF2, LAPTM4A, SLC15A4, IVNS1ABP, ARK2N, PXMP4, TIMCC, RDX, SLC25A39, CNOT4, EIF1AD, PPIL4, PTPN1, PTGR3, CC2D1B, MBD2, CCNG1, SEC24C, EAF1, SMAD5, PRDM4, WDR1, PNKD, CREG1, AP3B1, WDR26, ELK4, TARS1, MED14, PDZD11, SNX17, ZBTB44, LEPROT, HERPUD2, CANX, MYNN, PSMA4
Column: Table_1.XLSX-STable6-Gene
Caption: TCGA BRCA data, we used 713 expressed ones (average FPM >1) in our analyses (**Supplementary Table 7**)  Click here for additional data file

Paper: PMC7201092
